Paper: PMC8260222
Gene lists read by software from the paper's tables and supplementary files (Rummagene). Names were converted to human gene symbols, whatever the organism studied; row order is not kept.

Column: elife-69454-supp2.xlsx-Supplementary_File_2-A_C_T_G
Caption: the top 200 genes with high FC and p<0.05 were taken as the candidates (**Supplementary file 2**)  Table for the candidates identified by Student’s t-test analyses at whole genomic level
Genes (163): AADACL4, ABCA9, ABCC3, AFAP1L2, AGBL5, AGMO, ALG8, ANGPT1, ANKRD7, ANXA4, AP4M1, ARSB, ARSD, ATG10, ATP8B2, BAX, BCL2L2, BEST3, BIVM, BMP5, BRI3BP, BTN2A1, C7, CACNA1C, CBX4, CCDC125, CCDC169, CCDC74B, CDK14, CDK5, CERS2, CFAP251, CFAP47, CHEK2, CLEC12B, COQ5, CTSC, DHCR24, DMGDH, DRAM1, E2F6, EPHA6, FAABTP, FAM13C, FCSK, FUCA2, FZD7, GAA, GABRG1, GABRP, GCSAM, GIMAP7, GJD3, GLI2, GMCL2, GPR20, GRIP2, GRM5, GSDMA, GTF2IRD1, GUSB, HEXB, HOXA9, IFT140, IGF2BP1, IRX5, ITGA7, KCNIP4, KCNK2, KIAA0040, KLHL23, KLHL33, KRT10, KRT80, M6PR, MAGI3, MATCAP2, MCCC2, MCMDC2, METTL9, MRPS27, MTRR, NADK2, NCOA7, NEXN, NFASC, NHLRC1, NMUR1, NR1H4, NR2F1, NSF, NTRK3, NUP43, OR4C15, PALLD, PARM1, PASK, PCBP2, PDE5A, PDE8B, PEAR1, PEX5, PGR, PLBD2, PLCL1, PLEKHA5, PLN, PNMA8A, POM121, PPIAL4G, PPP1R12B, PPP1R16B, PTCD1, PTGDR, RAD17, RASGRP2, RCC1L, RERGL, RITA1, ROBO2, RPGR, RPL41, RUNX1T1, SETBP1, SH3BP5, SHMT2, SLC25A13, SLC32A1, SLC35E3, SLC35F1, SLC4A2, SLIT3, SMO, SNED1, SPATS2, SPINK13, SRD5A3, SRSF5, SRSF9, TARBP2, TCTN1, TCTN2, TDRD3, TM7SF3, TMEM163, TMEM182, TMOD2, TRPC4, TUB, WSB2, XAF1, ZBED3, ZC3HC1, ZFP28, ZNF154, ZNF256, ZNF350, ZNF549, ZNF550, ZNF582, ZNF671, ZNF708, ZNF773

Column: elife-69454-supp2.xlsx-Supplementary_File_2-A_G_T_C
Caption: the top 200 genes with high FC and p<0.05 were taken as the candidates (**Supplementary file 2**)  Table for the candidates identified by Student’s t-test analyses at whole genomic level
Genes (160): ACSM1, ACY3, AFAP1L2, AKAP13, AMACR, ANKRD50, ANTXR2, ANXA13, AP4M1, ARHGEF17, ARHGEF6, ATOSA, ATXN3, BLTP1, BOD1L1, BRD10, CBL, CBLB, CCDC38, CDC42EP3, CENPC, CEP68, CFAP251, CGGBP1, CREBRF, CYTH3, DDHD1, DDX6, DICER1, DISC1, DNAAF3, DNAJC18, DOCK6, DRC10, DRC7, DUSP7, ELF2, EPAS1, FAM13B, FCSK, FLI1, FMNL3, FYN, GAB1, GARRE1, GIMAP7, GNG2, GRM5, H2BW1, HECA, INPP5A, INPP5F, INSR, IQSEC1, JARID2, KAT6A, KCNK2, KCTD15, KIAA0040, KIF13A, KLC1, KLF12, KMT5B, LYG1, MACF1, MAML3, MEF2A, MEF2C, MPRIP, MRGPRX1, MSL2, MTMR9, MYLIP, NCOA1, NR2C2, NSD3, OAZ2, PALM2AKAP2, PCM1, PIK3C2A, PIK3C2B, PPM1F, RAPH1, RASAL2, RBMS1, RNF169, RNF38, ROCK1, ROCK2, RSF1, SAP30L, SEC14L1, SEMA4C, SF3B1, SHROOM4, SIPA1L2, SMCHD1, SOS1, SPRED2, STAG1, STARD13, SVIL, SYNE1, SYNJ2, TAF5, TANC1, TBCEL, TBCK, TCTN1, TET2, TGFBR2, TIPE1, TJP1, TMEM131L, TMEM270, TNRC6B, TRAF6, TRERF1, TRIM62, UBQLN3, ULBP2, ULBP3, VCL, XRN1, ZFHX3, ZKSCAN8, ZNF100, ZNF175, ZNF197, ZNF225, ZNF235, ZNF25, ZNF256, ZNF264, ZNF347, ZNF37A, ZNF383, ZNF397, ZNF41, ZNF430, ZNF510, ZNF543, ZNF559, ZNF570, ZNF571, ZNF585A, ZNF595, ZNF613, ZNF615, ZNF624, ZNF649, ZNF671, ZNF675, ZNF708, ZNF71, ZNF773, ZNF776, ZNF790, ZNF85, ZNF91

Column: elife-69454-supp2.xlsx-Supplementary_File_2-A_T_T_A
Caption: the top 200 genes with high FC and p<0.05 were taken as the candidates (**Supplementary file 2**)  Table for the candidates identified by Student’s t-test analyses at whole genomic level
Genes (161): ABHD6, ACMSD, ACSM2A, ACSM5, ACY1, ADCY3, ADSS2, ALPL, ANKRD50, ANXA13, ARHGEF6, ASAP1, ATXN1, BCL7A, BEST3, BIVM, CASP3, CATSPERZ, CBLB, CCDC125, CCDC66, CCR6, CD302, CDC42EP3, CEP43, CEP63, CFAP221, CGAS, CGGBP1, CHRNA4, CLCF1, CLIC2, CMBL, CNTRL, CPSF6, CRB3, CREB1, DBNDD2, DDHD1, DECR2, DEK, DICER1, DNAJC22, DOCK10, EID3, ELF2, ENC1, ERBB3, ETS1, FAM76B, FMNL2, FNBP1, FRMD4A, GAB1, GATAD2B, GIMAP7, GNG2, GORAB, HAUS3, HECA, HNRNPA2B1, HPN, IER5, IL16, INO80D, IRF2, ITPRIPL2, JAK2, LCP2, LPCAT3, LRRC70, LTV1, MAP3K20, MBD2, MBNL1, MEX3C, MIS18BP1, MMACHC, MSL2, MYLK, NCOA3, NKTR, NR2C2, OR2T2, PAFAH2, PCBP2, PEX5, PHF19, PIP4K2A, PLEKHG1, PPIL4, PPP1R12A, PRDM1, PRPF38B, PXMP2, RAB12, RAB8B, RAP2B, RAPH1, RASA2, RC3H1, RCAN1, RFTN1, RNF138, ROCK1, RPGR, RSPH3, S100PBP, SCLT1, SF3B1, SGO2, SH3BP5, SHMT2, SIRT4, SLC24A4, SLC39A5, SLC5A10, SLC6A4, SMC4, SMCHD1, SP4, SPDL1, SRSF1, SSB, STK38L, STXBP5, SYNJ2, TANK, TASOR, TM7SF3, TMX3, TNRC6B, TRIM22, TTC13, UACA, UBE3B, UGT2B11, USP6NL, VCL, VRK1, WDFY2, ZBTB34, ZC3H11A, ZEB1, ZNF235, ZNF264, ZNF280C, ZNF283, ZNF284, ZNF333, ZNF350, ZNF430, ZNF519, ZNF571, ZNF613, ZNF615, ZNF624, ZNF681, ZNF708, ZNF805, ZSWIM5

Column: elife-69454-supp2.xlsx-Supplementary_File_2-C_A_G_T
Caption: the top 200 genes with high FC and p<0.05 were taken as the candidates (**Supplementary file 2**)  Table for the candidates identified by Student’s t-test analyses at whole genomic level
Genes (155): ADGRF4, ADI1, ARPC1B, ASNS, ATP6V0E1, ATP6V0E2, B3GNT3, BANF1, BCAS1, BID, BLVRB, BNIP1, BOLA3, BTBD16, C1RL, CCDC127, CCNB1, CD68, CDK5, CENPW, CHEK2, CIAO2B, CISD1, CKS2, CNPY2, COASY, COL6A5, COPZ1, COQ9, COX7C, CTSA, CTU2, DECR2, DERA, DESI1, DHCR24, DHODH, DHRSX, DLX4, DUS1L, ELOC, ERLN, EXOSC1, EXOSC5, FAM20A, FANCA, FGF5, FLAD1, GAPDH, GDF15, GLA, GNB1L, GNGT1, GOT2, GPR15, GPR45, GPX8, GRINA, HAGH, HIGD2A, HMBS, HTATIP2, KGD4, KRT10, LPCAT3, LSM10, LYRM1, MAGOHB, METTL1, MGST1, MIEN1, MLST8, MNX1, MPV17L2, MRPL17, MRPL36, MRPL40, MRPS15, MRPS23, MRPS26, MSRB1, MTFR2, MYDGF, NAGPA, NCR2, NDUFS4, NOP10, NOX4, NPAS2, NQO1, NR1H4, OR2AG1, ORMDL2, OST4, P2RX4, P4HB, PDZK1IP1, PEDS1, PHB2, PIR, PLAAT1, PLAUR, PLIN3, PMM2, PODXL2, POLR2H, POLR2J, POLR3K, POM121L2, POP4, PRDX4, PSENEN, PSMD9, PSORS1C1, PTRHD1, QPCTL, RBKS, RPL18A, RPL22L1, RPL23A, RPL26L1, RPL41, RPLP0, RPS15A, RPS7, RSPH14, SHMT2, SLC16A13, SLC25A19, SLC39A11, SLC39A12, SLC52A2, SMAGP, SNRPG, SPINK13, SPSB2, SQSTM1, SRA1, SRPX2, SSC4D, ST3GAL5, TAF10, TARBP2, TLCD1, TMEM132D, TMEM258, TPD52L1, TRAF4, TRIB3, TRNP1, UBE2T, UXT, VSTM5, YBX2, ZNF474

Column: elife-69454-supp2.xlsx-Supplementary_File_2-C_G_G_C
Caption: the top 200 genes with high FC and p<0.05 were taken as the candidates (**Supplementary file 2**)  Table for the candidates identified by Student’s t-test analyses at whole genomic level
Genes (166): ABCC10, ACIN1, ACSM5, ADAM22, AGMO, ALG10, AMACR, ANKRD7, ANO6, ANXA4, APPL2, ARHGEF3, AVPR1B, B3GALT5, CCDC125, CERS2, CFAP47, CMBL, CPSF4L, CTH, CYTH1, CYTH3, DCAF5, DDHD1, DDX39B, DENND5B, DERA, DHX16, DIP2B, DLX6, DMGDH, DNAJC22, DTWD2, DUSP7, EIF2AK3, ELF2, FAM234B, FASTKD3, FCHSD2, FLI1, FRMD8, FRRS1, FYRD1, GABRB3, GCLM, GFM2, GMCL1, GRIP1, HAPLN1, HAUS3, HECA, HNRNPA2B1, HNRNPA3, HNRNPD, IKZF4, ILDR2, INO80D, IRF2, IRF9, ITPRIPL2, JARID2, KBTBD11, KCNK2, KRT80, MAP3K3, MAP4K2, MATCAP2, MAX, MBD1, MCCC2, MEF2D, MLLT6, MRPL42, MRPS35, MSANTD2, MSL2, MTRR, N4BP2L1, NADK2, NECAP1, NEK3, NPTX2, NR1H4, NR2C2, NSMCE4A, ODF2L, PAIP1, PAN3, PBX2, PCBP2, PCDHB8, PCDHGA9, PEX5, PGK1, PKP2, PLCG1, PLEKHA5, PNMA8A, PNN, PPP1R12A, PRDX3, PTH, RAD17, RASAL2, RBM17, RBMS1, RGL2, RHPN2, RIN2, RING1, RNF146, RPGR, RSPH3, RUBCN, RXRB, RXYLT1, S100PBP, SEC23B, SEMA4C, SH3KBP1, SIN3B, SKI, SLC35E3, SLC7A6, SLCO3A1, SLCO4C1, SMPDL3A, SPATA17, SPATS2, SRSF1, SRSF11, SRSF4, STARD3NL, STRIP1, TCTN1, TFB2M, TJP1, TM7SF3, TMED2, TMEM182, TMEM200A, TNRC6B, TRA2A, ULBP3, VAV3, WASF1, WDR12, ZBTB40, ZBTB49, ZDHHC9, ZFP3, ZKSCAN4, ZNF182, ZNF235, ZNF256, ZNF28, ZNF333, ZNF350, ZNF571, ZNF599, ZNF606, ZNF613, ZNF799, ZSCAN30, ZSCAN9, ZSWIM5

Column: elife-69454-supp2.xlsx-Supplementary_File_2-C_T_G_A
Caption: the top 200 genes with high FC and p<0.05 were taken as the candidates (**Supplementary file 2**)  Table for the candidates identified by Student’s t-test analyses at whole genomic level
Genes (162): ACOT8, ACSM1, ACTR3B, ADGRF3, ADGRF4, ADORA1, AMACR, ANKRD7, ANXA13, AP1M2, APEH, APOO, ARL4D, ASNS, ATP5F1B, ATP5MC1, ATP5MC2, ATP5MF, ATP6V0C, ATP6V0E2, AURKA, B3GNT4, BCAT2, BRI3BP, BTBD16, CBR1, CBS, CCDC34, CCDC91, CDCA3, CENPM, CERS1, CFAP251, CHAC1, CISD1, CKB, CKS2, CNNM1, COPRS, COQ10A, COX7C, CSPG5, CTSA, DCTPP1, DEFB1, DHCR24, DNAH3, DRC7, E2F1, EBP, ECI1, ECSIT, ELF3, ELOVL6, ENO2, ERLN, ESPNL, FABP3, FAM186B, FAM222A, FBXO2, GARIN5A, GDF15, GINS2, GNGT1, GOT1, GPR35, GPRC5A, GRIP1, GSG1, HKDC1, HMGA1, HMGB3, HTATIP2, HYAL1, IGF2BP1, IGF2BP2, KCNK2, KDELR3, KLHDC9, KRT10, KRT80, LDHD, LRRC20, MAL2, MAPKAPK3, MB, METTL1, MGST1, MLIP, MLST8, MMP24, MNX1, MPV17L2, MRPL15, MRPS35, NDUFA1, NDUFA9, NEB, NECAB3, NEFL, NME2, NNT, NOL4, NQO1, ORMDL2, PCDHA2, PCDHA8, PDRG1, PHKA1, PLEKHB1, PLEKHG6, PNMA8A, POLR2J, PPDPF, PPIF, PRR13, PSAT1, PSORS1C1, PYGB, RAB26, RAB3A, REEP2, RHOF, RILP, RMI2, ROPN1, RPL22L1, RPLP0, RPSA2, RSPH14, RYR2, S100A6, SDC4, SLC25A10, SLC25A39, SMUG1, SNRNP25, SPIRE2, SPSB2, SPX, SRRM3, SSR4, TACR2, TAF10, TARBP2, TBC1D2, TG, TIMM17B, TK1, TLCD1, TMT1B, TNFSF9, TPD52L1, TRIB3, TRNP1, TSPAN33, TUBA4A, UCHL1, UQCRFS1, YIPF2, ZP3

Column: elife-69454-supp3.xlsx-Supplementary_File_3-C_A_G_T_VHL
Caption: C>A/G>T mutation-positive and mutation-negative patients. Student’s t-tests analyses showed that 36 genes displayed p<0.05 (**Supplementary file 3**)  Table for the genes showing significant association with VHL
Genes (26): ARPC1B, BCAS1, BTBD16, CCNB1, CENPW, CTSA, CTU2, EXOSC1, FANCA, GLA, GNB1L, GNGT1, GPR15, GPR45, HMBS, LSM10, MPV17L2, PEDS1, PLAUR, RAB5IF, SLC52A2, SSC4D, TPD52L1, TRIB3, UXT, ZNF474

Column: elife-69454-supp1.xlsx-Supplementary_File_1-A_C_T_G
Caption: (A) The top-ranked 200 genes of each c-substitution type (**Supplementary file 1**)  Table for the candidates identified by Spearman’s rank analyses at whole genomic level
Genes (193): ABCC12, ABCC3, ACTR3B, ACTR3C, ADGRB2, AGBL5, AHCY, ALDH1A1, ALG6, ALG8, AMACR, AMDHD2, ANKRD7, ANXA13, ANXA4, APPL2, ARMC10, ARSB, ASPH, ATG10, ATP23, ATP8B3, BHMT2, BIRC5, BIVM, C1RL, CCDC125, CCNA2, CCNB1, CCT5, CDK7, CERS2, CFAP47, CHEK2, CITED2, CLCN7, CLDN12, CNOT11, COQ5, CORO1C, DEPDC1, DEPDC1B, DGCR6, DHCR24, DHX32, DNAH3, DPYSL5, DRAM1, DRGX, EDEM2, ERCC2, EYA1, FAABTP, FBXO4, FCSK, FDXR, FKBP4, FOXM1, FUCA2, GAA, GCHFR, GCNT3, GFM2, GHSR, GLMP, GNPDA1, GREB1, GUSB, HDHD5, HEXB, HM13, HOXA10, HOXA9, IKBIP, IL27RA, IRX5, ITGB8, KCNC2, KCNIP4, KCNK2, KCNK3, KDELR2, KRT25, KRT80, LCA5L, LPCAT3, LTBR, LYRM1, M6PR, MAPK6, MATCAP2, MCCC2, MCMDC2, MDM2, METTL15, METTL2A, METTL9, MGST1, MLEC, MLST8, MRPS27, MRPS35, MTRR, MUC12, MYBL2, NADK2, NDFIP2, NEFM, NEK2, NEU1, NKAIN1, NOL4, NR1H4, OSGIN1, OSR1, PAQR9, PCLAF, PDF, PDIA4, PIR, PLPPR5, POLD2, POLDIP2, PON2, POT1, PPAT, PPT1, PRDM7, PRDX4, PRTN3, PSPH, PTP4A1, PUS7, QPRT, RAD17, RBKS, RHOT1, RINT1, RITA1, RNASE2, RPA3, RPF2, SCD, SERINC2, SESN2, SGCZ, SH3BGRL2, SHMT2, SIRPA, SLC19A1, SLC25A13, SLC30A5, SLC35E3, SLC4A2, SMIM15, SMYD5, SNX10, SPATS2, SRD5A3, SUMF2, TBCA, TCTN1, TCTN2, TENT2, TIMCC, TK1, TKFC, TM7SF3, TMEM144, TMEM163, TMEM182, TMEM209, TMEM64, TMEM9, TMT1B, TMTC4, TPK1, TRAPPC13, TRIAP1, TRIB3, TRIM36, TTYH3, TUBA1C, UGT1A6, UNC79, USP45, VSIG10, WDR12, WDR41, XPOT, XPR1, ZC3HC1, ZIC4

Column: elife-69454-supp1.xlsx-Supplementary_File_1-A_G_T_C
Caption: (A) The top-ranked 200 genes of each c-substitution type (**Supplementary file 1**)  Table for the candidates identified by Spearman’s rank analyses at whole genomic level
Genes (187): ACTR1B, AHCY, ALG8, AMDHD2, ANKRA2, ANXA13, ANXA4, ATP23, ATRAID, AUP1, BIRC5, BLVRB, BUD23, CAMK2N2, CBS, CCDC125, CCNB1, CCNB2, CCT5, CD320, CDC20, CDK5, CDK7, CDKN2A, CENPA, CENPM, CERS2, CHCHD5, CHMP1A, CIAO3, CKS2, CLCN7, CLDN12, COA4, COA5, COQ5, CTH, DCXR, DEPDC1B, DGCR6, DHCR24, DHODH, DIABLO, DNAJA3, DPYSL5, DRAM1, DTYMK, EIF6, EIPR1, EMD, ENTPD2, ERCC2, ERGIC3, ERI3, ETFRF1, ETHE1, F13B, FASTKD3, FBXO4, FCSK, FDXR, FKBP4, FLAD1, FOXM1, FUT9, GAA, GALNS, GDF15, GET4, GFM2, GINS1, GINS2, GPRC5C, GUSB, HEXB, IKBIP, IQCH, KCNIP4, KCNK2, KGD4, KISS1R, KNSTRN, LBX2, LCA5L, LTBR, MAGOHB, MAPKAPK3, MCCC2, MCHR2, METTL23, MLST8, MMAB, MPST, MRPL13, MRPL36, MRPL38, MRPL58, MRPS27, MRPS35, MRPS7, MTX1, MUC12, MYBL2, NAE1, NDUFA9, NEK2, NOX1, NRSN2, OGFOD2, OIP5, OR4C15, OR5I1, OSGIN1, OXSM, PAQR4, PASD1, PBK, PCLAF, PCNA, PDCD6, PDF, PHB2, PIK3R2, PKMYT1, PLPPR5, POLD2, POLDIP2, PRDM7, PTK6, PTPA, PYCR3, PYM1, RAC3, RFC2, RFNG, RITA1, RNASEH2A, RPA3, RPL39, RPS23, RPS7, S100A10, SAPCD2, SEC14L3, SESN2, SETD9, SF3B6, SFN, SLC12A7, SLC50A1, SLX9, SMN2, SMYD5, SPIRE2, SPNS1, SPR, SPRR4, TAF9, TARBP2, TARS2, TBCA, TCHHL1, TCTN1, TK1, TMBIM4, TMEM115, TMEM198, TMEM205, TMEM208, TMEM79, TMEM9, TMT1B, TNNT1, TRAF4, TRAP1, TRIAP1, TRUB2, TSEN54, TSGA13, TUBA1C, TUFM, UBE2T, UBL4A, WBP1, YBX2, ZC3HC1, ZCCHC9

Column: elife-69454-supp1.xlsx-Supplementary_File_1-A_T_T_A
Caption: (A) The top-ranked 200 genes of each c-substitution type (**Supplementary file 1**)  Table for the candidates identified by Spearman’s rank analyses at whole genomic level
Genes (194): AAAS, ABHD6, ACADS, ACMSD, ACSM2A, ACSM5, ACSS2, ACTR3C, ACY1, ALDH1A1, AMDHD2, AP1M2, ARHGEF16, ASL, ATP5F1B, ATP6V0A1, BBS2, BCKDHA, BCL7A, BIVM, BSG, CACFD1, CCDC125, CERS2, CERS4, CHPT1, CIAO3, CISD3, CLDN12, CLPTM1L, COASY, COQ5, COQ6, COQ9, COX14, COX6A1, CPT2, CRADD, CRB3, CRIP3, CUX1, DAB2, DECR2, DHCR24, DHODH, DIABLO, DNAJA3, DNAJC22, DPYSL5, DUS2, EARS2, ECH1, ECI1, ERCC2, ESRRA, ETFA, ETFRF1, FAABTP, FABP3, FAM186B, FAM229B, FASTKD3, FASTKD4, FBXO17, FCSK, FUT9, GABRR3, GCHFR, GET1, GFM2, GLIS2, GLYR1, GPT, GRINA, GSS, GTF2IRD1, HACL2, HADHB, HAGH, HDHD5, HNF1A, HOXC10, HOXC4, HPN, HYAL1, IDH3B, ISOC2, KGD4, KLC4, KLHDC2, LCA5L, LLGL2, LPCAT3, LRRK2, MAPDA, MCCC2, METTL9, MGAT4B, MLF2, MLST8, MMAB, MMACHC, MMP24, MRPL42, MRPS35, MSRB1, MVK, NABP2, NDUFA10, NDUFA5, NDUFA9, NECAB3, NFS1, NHERF1, NIPSNAP1, OCEL1, OGFOD2, OSGIN1, OXSM, PAK4, PCBP2, PCYT2, PDCD6, PDF, PEBP1, PEX5, PHB2, PIGQ, PIK3R2, PMPCA, POLD2, POLDIP2, PRKAB1, PSMD9, PTDSS2, PXMP2, QSOX2, RAB17, RHBDD2, RITA1, RNF185, RSAD1, RSPH14, SDC4, SEPHS2, SESN2, SHMT1, SHMT2, SIM1, SIRT4, SLC12A7, SLC25A10, SLC25A11, SLC2A4RG, SLC35E3, SLC37A4, SLC39A5, SLC4A2, SPATA2, SPIRE2, SPNS1, SPR, ST7, STK16, STX3, TACO1, TARBP2, TCTN1, TM7SF3, TMBIM4, TMBIM6, TMEM106C, TMEM177, TMEM205, TMT1A, TMX2, TRAF4, TRAP1, TRPV4, TRUB2, TULP3, TXNRD2, UBE3B, UBXN6, UGT1A6, UNG, UQCC1, USP30, USP5, VEPH1, VPS9D1, VRK3, WWC1, ZDHHC9

Column: elife-69454-supp1.xlsx-Supplementary_File_1-C_A_G_T
Caption: (A) The top-ranked 200 genes of each c-substitution type (**Supplementary file 1**)  Table for the candidates identified by Spearman’s rank analyses at whole genomic level
Genes (187): AHCY, ALDOA, AMZ2, ANAPC5, APOC4, ASNS, ATP5MC2, ATP6V1E2, AUP1, BET1, BLOC1S2, BLVRB, BNIP1, BRI3, CCDC125, CCNB1, CCT5, CDK5, CDK7, CEP72, CERS2, CIAO3, CISD1, CNPY2, COASY, COPZ1, COX14, COX6A1, DDIT3, DDRGK1, DDX47, DERA, DESI1, DGCR6, DHX32, DHX37, DIABLO, DNAH3, DNAJA3, DUS2, EDEM2, EIF2B1, EIF2S2, EIF6, ENY2, EXOSC1, EXOSC5, EYA1, F13B, FAAP24, FASTKD4, FLAD1, FTH1, FTL, GAA, GAPDH, GCHFR, GFM2, GLRX3, GPR35, GPX4, GSTA5, H2AC8, HINT1, HM13, HTATIP2, IAH1, IMP4, ITGAE, KRT25, LMAN2, LPCAT3, LRRC23, LYRM1, MAGEB16, MAGOHB, METTL1, METTL22, METTL23, MGAT4B, MGST1, MIF4GD, MIP, MLF2, MLST8, MLX, MMAB, MPST, MRPL36, MRPL51, MRPL55, MRPS12, MRPS24, MRPS27, MRPS33, MRPS34, MRPS35, MRPS7, MVK, MXD3, MYDGF, NABP2, NACA, NAGPA, NDUFA9, NDUFAF5, NECAB3, NIPSNAP1, NMRAL1, OGFOD2, ORC5, OTX1, PCBD1, PDCD6, PDF, PHB2, PIR, PITX1, PLIN3, POC5, POP4, PRDX4, PRELID1, PRR13, PRR4, PRSS36, PSAT1, PSMA7, PSMD7, PSMD9, PTK6, RAE1, RBKS, RHNO1, RITA1, RNF181, RPL13A, RPL26L1, RPL37, RPL38, RPL39, RPLP0, RXYLT1, SFXN4, SHMT2, SLC25A19, SLC35B1, SLC35H1, SLC61A1, SMIM26, SPATS2, SPIRE2, SPR, SSR4, TAF9, TARBP2, TBCA, TBCE, TBL2, TCTN3, THAP8, TIMCC, TIMM50, TMEM106C, TMEM120A, TMEM167A, TMEM258, TMEM41A, TPK1, TRAF4, TRAF7, TRIP13, TUBA1C, TXNL4B, TYSND1, UBE2T, UBL4A, UQCC1, USP5, VPS33A, WDR41, XPOT, XTBD1, YARS2, YIF1A, ZFYVE27, ZIC4

Column: elife-69454-supp1.xlsx-Supplementary_File_1-C_G_G_C
Caption: (A) The top-ranked 200 genes of each c-substitution type (**Supplementary file 1**)  Table for the candidates identified by Spearman’s rank analyses at whole genomic level
Genes (195): ABHD6, ACMSD, ACTR3B, AGBL5, AHCY, ALG6, ALG8, AMACR, ANO6, ANXA4, AQP11, ARSB, ASPH, ATG10, ATP5F1B, ATPSCKMT, B3GALNT1, BCKDHA, BOD1, C1GALT1, CCDC125, CCT5, CDK7, CERS2, CFAP47, CGREF1, CHPT1, CITED2, CLDN12, CLPTM1L, CMBL, CNNM4, COQ5, COX11, CPSF4L, DAB2, DENND5B, DERA, DMGDH, DNAH3, DNAJB9, DNAJC22, DPYSL5, DTWD2, ENPEP, EPRS1, ERCC2, FAF2, FAM234B, FASTKD3, FZD6, GCLM, GET1, GFM2, GNPDA1, GOLPH3L, HADHB, HDHD5, HEXB, HMGCR, HMGCS1, HSPA13, HSPD1, IARS2, ILF2, KCNH6, KCNK2, KCNK3, KLHDC2, KRT80, LAMP2, LPCAT3, M6PR, MAGT1, MAOB, MAPK6, MATCAP2, MBTPS2, MC3R, MCCC2, METTL15, METTL2A, METTL9, MGST1, MLEC, MOCS3, MRPL30, MRPL42, MRPS27, MRPS30, MRPS35, MTDH, MTFR1, MTIF2, MTRR, NADK2, NARS2, NDFIP2, NDUFS4, NECAP1, NELFCD, NFS1, NIPSNAP1, NLN, NR1H4, ODC1, OSMR, PAIP1, PAQR9, PCBP2, PDIA6, PDK1, PEX5, PGK1, PGRMC1, PIK3R2, PKP2, PLEKHA8, PNO1, POMT2, POT1, PPAT, PRDX4, PRELID3B, PRUNE1, PUS7, PXMP2, RAD1, RAD17, RAD21L1, RBBP9, RBKS, RHPN2, RITA1, RNF128, RNF141, RNF41, RXYLT1, SCAMP1, SCD, SEC23B, SLC25A13, SLC2A13, SLC30A5, SLC33A1, SLC35E1, SLC35E3, SLC4A2, SLCO4C1, SMG8, SMIM15, SMO, SMPDL3A, SMYD5, SND1, SNX5, SPATA17, SPATS2, SSX2IP, STARD3NL, STRAP, TAF9, TAFA2, TARS1, TARS2, TBCA, TCTN3, TFB2M, TM7SF3, TMBIM6, TMED10, TMED2, TMEM106B, TMEM106C, TMEM135, TMEM161B, TMEM167A, TMEM182, TMEM198, TMEM200A, TMEM64, TMTC3, TPD52, TRIM23, TRIQK, TTI1, TUBA1C, UNC79, VEPH1, VPS33A, WDR12, WDR41, XPOT, XPR1, ZDHHC9

Column: elife-69454-supp1.xlsx-Supplementary_File_1-C_T_G_A
Caption: (A) The top-ranked 200 genes of each c-substitution type (**Supplementary file 1**)  Table for the candidates identified by Spearman’s rank analyses at whole genomic level
Genes (184): AAAS, ACTR3B, ACTR3C, ADCK2, ALG1, ALG8, AMZ2, ARPC1A, ASNS, ATP5F1B, ATP5MC1, ATP5MC2, ATP5MC3, ATRAID, AURKA, BCAT2, BET1, BOLA3, BRI3, BUD31, CCDC51, CCNB1, CDK16, CDK4, CERS2, CHCHD2, CHCHD3, CHCHD5, CHPT1, CKS2, CLCN7, CLDN12, CMAS, COPS7A, COPZ1, COQ5, COX6A1, COXFA4, CS, CTSA, CUX1, CYCS, DCTPP1, DDIT3, DDX28, DDX47, DHCR24, DIABLO, DNAH3, DNAJA3, DTNB, DUS2, DUS4L, EARS2, EDEM2, EIF2AK1, EIPR1, EPDR1, ERGIC3, ERP29, FAHD2A, FASTKD4, FLAD1, GET4, GFM2, GLMP, GNPDA1, GRIP1, GSTK1, GTF2IRD1, GTF3C2, HM13, HSPD1, HTATIP2, IAH1, KANSL2, KLHL12, LDHB, LONP1, LPCAT3, LSM5, M6PR, MAGOHB, MANBAL, MAPKAPK3, MAPKAPK5, MCCC2, MDH2, MGAT4B, MLF2, MLST8, MMAB, MRPL13, MRPL15, MRPS12, MRPS17, MRPS24, MRPS33, MRPS35, NALF2, NAXE, NDUFA5, NDUFA9, NDUFAB1, NDUFAF5, NDUFB2, NECAB3, NFS1, NIF3L1, NIPSNAP1, NUP37, OGFOD2, OR5I1, ORC5, ORMDL2, OSGIN1, OXSM, PAK4, PCBD1, PDF, PGAM5, PHB2, POLD2, POP4, POT1, PPHLN1, PRDX6, PRR13, PSAT1, PTCD1, RAB26, RAE1, RCC1L, RFC5, RHNO1, RINT1, RITA1, RPL39, RPN2, RXYLT1, SDC4, SGK2, SLC25A15, SLC25A3, SLC35B1, SLC35E3, SLC35H1, SLC61A1, SMIM20, SPIRE2, SPR, SQSTM1, SRXN1, SSBP1, STRAP, TARBP2, TARS2, TBL2, TFB2M, TLCD1, TMBIM6, TMED2, TMEM106C, TMEM147, TMEM161A, TMEM177, TMEM209, TMEM270, TMEM41A, TRAP1, TSFM, TUBA1C, TUFM, TWF1, TXNL4B, UBL4A, UNG, UQCC1, USP5, WDR12, WSB2, XPOT, YARS2, ZDHHC4

Column: elife-69454-supp5.xlsx-Supplementary_File_5-Genes
Caption: expression plasmids. PCR primers for the amplification of the above genes are described in **Supplementary file 5**  Table for primer sequence
Genes (17): AICDA, CCNB1, CDK5, EXOSC1, EXOSC2, EXOSC3, EXOSC4, EXOSC5, EXOSC6, EXOSC7, EXOSC8, EXOSC9, NECAB3, PSAT1, RAB5IF, TARBP2, XRCC1
